Gene lists read by software from the paper's tables and supplementary files (Rummagene). Names were converted to human gene symbols, whatever the organism studied; row order is not kept.

Genes (62): CAVIN1, PCK2, VCL, TUBA1B, FKBP1A, VDAC2, GAPDH, ERO1A, ECHS1, PGAM1, SSR4, ENO2, KRT19, ANXA2, PRDX6, GLUD1, EIF4H, PYCR1, HNRNPK, ALDH2, HSP90AB1, CAT, MAPK1, LDHA, VIM, CALD1, SND1, HSPD1, PLS3, PGK1, DDX5, ALDOC, ZYX, NDRG1, SERPINH1, LMNA, TPM4, ACTB, DLD, ALDH9A1, UAP1, TPI1, TAGLN2, PPIA, ALDOA, EEF2, COL1A2, YWHAE, CLIC1, ENO1, HSPA9, UGP2, CTTN, SNX18, PKM, EEF1A1, TUBA1A, ATP5F1A, PA2G4, ANXA5, KARS1, P4HA1
Column: 41598_2020_76796_MOESM1_ESM.docx-1-Gene_ID
Caption: no effect of plating density on pASC growth dynamics (Fig. 1B, see Supplementary Table **S1**)  Supplementary information

Genes (13): PGK1, GLUD1, ALDH2, EPRS1, P4HA1, COL1A2, PCK2, HPRT1, LDHA, HSPD1, ENO1, ALDOC, CAT
Column: 41598_2020_76796_MOESM1_ESM.docx-13-Gene_Symbol
Caption: no effect of plating density on pASC growth dynamics (Fig. 1B, see Supplementary Table **S1**)  Supplementary information

Paper: PMC7676232
